Paper: PMC11351884
Gene lists read by software from the paper's tables and supplementary files (Rummagene). Names were converted to human gene symbols, whatever the organism studied; row order is not kept.

Column: biology-13-00620.nxml-Table_1-Gene
Genes (7): AREG BTC EGF EGFR EREG NPPC NPR2
